Gene lists read by software from the paper's tables and supplementary files (Rummagene). Names were converted to human gene symbols, whatever the organism studied; row order is not kept.

Genes (10): EGFR CXCL2 SAA1 IGF1 JUN CCL28 CXCL12 FOS TGFBR2 ESR1
Column: ECAM2022-9942373.nxml--Gene
Caption: were selected, including CXCL12, IGF1, EGFR, JUN, CXCL2, ESR1, FOS, SAA1, CCL28, and TGFBR2 (**Table 1**)  Top ten differentially expressed immune-related genes (IRGs) identified by topology analysis of the protein-protein interaction (PPI) network analysisCXCL12IGF1EGFRJUNCXCL2ESR1FOSSAA1CCL28TGFBR2

Paper: PMC9033346
